Gene lists read by software from the paper's tables and supplementary files (Rummagene). Names were converted to human gene symbols, whatever the organism studied; row order is not kept.

Genes (25): FUT6, PCIF1, NFKBIA, ADH1C, STK24, ZC3H12D, PXDN, RCAN3, RASA3, LINGO3, SERINC5, MCF2L, ATP8A2, NFKBIE, KCNA3, DDHD1, C1orf174, CACNB2, SLC1A4, PRDM16, LRRC32, CCDC88B, KRTAP5-8, ZFPM1, EDARADD
Column: Table_1.docx-0-Gene
Caption: SNPs as IVs using a p-value threshold of 5 × 10−8 (IV assumption 1, **Supplementary Figure S1**)  Click here for additional data file

Genes (21): MAN1A1, HS6ST1, B3GALNT1, ZC3H12A, ALPP, TRAF3, NCF4, SH2D7, GALNT2, TACC1, DTNB, ARMC7, LYN, JAML, HAP1, ADAP1, CACNA1C, HIVEP3, RPTOR, ACOT2, UBE2C
Column: Table_1.docx-1-PRX
Caption: SNPs as IVs using a p-value threshold of 5 × 10−8 (IV assumption 1, **Supplementary Figure S1**)  Click here for additional data file

Genes (23): FBXL16, ARL4C, PRR29, GAL3ST3, GIT1, ADD3, PLD2, PPP1R15A, KCNJ11, ZNF20, RASSF5, FBXL18, TEX19, PLXND1, HIVEP3, ANGPT2, SLC38A10, MAN1C1, GGA2, SH2D3C, ZFPM1, NFKBIA, BIN1
Column: Table_1.docx-2-SMAD3
Caption: SNPs as IVs using a p-value threshold of 5 × 10−8 (IV assumption 1, **Supplementary Figure S1**)  Click here for additional data file

Genes (24): CLUL1, RELT, ST7, SORCS2, MED15, UBE2D3, LRRC32, FBRSL1, KLHDC4, XYLT1, C1RL, CPAMD8, TP53I13, ACSM3, SYNJ2, TEKTL1, TMEM51, EPB41L3, NPPA, FBXL18, ARHGEF26, NRROS, CAVIN1, THBS1
Column: Table_1.docx-3-LPCAT1
Caption: SNPs as IVs using a p-value threshold of 5 × 10−8 (IV assumption 1, **Supplementary Figure S1**)  Click here for additional data file

Genes (23): HS6ST1, MAPKBP1, PYROXD2, RYBP, KCNA3, LMF1, WT1, PITPNM2, ARID5B, TBCD, BST2, PCBP1, MAD1L1, TMEM51, AKAP8L, ITGAL, INCA1, AHRR, SFI1, TANC1, TCP11, SELENOT, TLCD1
Column: Table_1.docx-4-LRRC33
Caption: SNPs as IVs using a p-value threshold of 5 × 10−8 (IV assumption 1, **Supplementary Figure S1**)  Click here for additional data file

Genes (19): FAM131A, AGO2, PRR15, MRM2, BACC1, GFI1, TLE3, TOLLIP, ELK3, MTRFR, GNA12, KLHDC8B, PCGF3, TPM1, TNIK, MAPK13, SNED1, KRT8, DOK4
Column: Table_1.docx-5-PRR15
Caption: SNPs as IVs using a p-value threshold of 5 × 10−8 (IV assumption 1, **Supplementary Figure S1**)  Click here for additional data file

Genes (24): PRSS23, ITPKC, RALB, CACNB2, ROM1, LRRC32, GALNT2, HS3ST3B1, KDM2B, MYO1G, NPPA, SQSTM1, AHRR, GP5, CLDN10, FLNB, GPER1, PLAT, PDZD2, LRRC47, TAF1B, UBASH3A, RHD, BTBD19
Column: Table_1.docx-6-Unnamed_2
Caption: SNPs as IVs using a p-value threshold of 5 × 10−8 (IV assumption 1, **Supplementary Figure S1**)  Click here for additional data file

Genes (23): DTHD1, NDUFS5, CACNB2, KMT2A, SOX18, CHCHD4, NR2F6, KAT6A, TCEA2, CDKN1A, TRAF3, GP5, ZMIZ1, SLC9B2, HIVEP3, MYO1C, SETD1B, ZNF362, NFKBIE, TTC22, ZNF385D, CHLSN, RAD52
Column: Table_1.docx-7-Unnamed_2
Caption: SNPs as IVs using a p-value threshold of 5 × 10−8 (IV assumption 1, **Supplementary Figure S1**)  Click here for additional data file

Genes (24): TPM3, EZR, RHBDL3, PRDM10, PARP1, PLEKHO2, MAD1L1, MCF2L, COLEC11, VMP1, HIVEP3, ECE1, CSNK1G2, AHRR, PRDM15, ITM2C, PTGDR, ZMIZ1, RAP1GAP2, PFKFB3, GFI1, ADORA2B, GMDS, PPARGC1B
Column: Table_1.docx-8-KCNAB3
Caption: SNPs as IVs using a p-value threshold of 5 × 10−8 (IV assumption 1, **Supplementary Figure S1**)  Click here for additional data file

Genes (25): GALNT5, TMPRSS6, CBX7, TTC22, GALK1, NME3, GNA12, UBE2C, DNTT, ZC3H12A, RALA, SH2D7, DUSP4, CARS2, SGIP1, TBC1D2B, TPM3, CHRNA5, RPS6KA4, ZNF385D, CRYGN, STK24, PGAP3, KLHDC7B, SUMF2
Column: Table_1.docx-9-PTGDR
Caption: SNPs as IVs using a p-value threshold of 5 × 10−8 (IV assumption 1, **Supplementary Figure S1**)  Click here for additional data file

Genes (24): SNX15, KLF11, LIME1, CHRNA5, IL2RB, SLC11A2, MYO1G, HOXB3, MFSD2B, TPM4, SLC1A4, SAFB, PCDH9, LINGO3, SHFL, FCRLB, SORL1, FBXL18, EZR, MTURN, CACNB2, TMEM51, ANPEP, KIF3C
Column: Table_1.docx-10-LRRC32
Caption: SNPs as IVs using a p-value threshold of 5 × 10−8 (IV assumption 1, **Supplementary Figure S1**)  Click here for additional data file

Genes (20): USP22, HOXA4, KRT8, TTLL1, REST, GRK5, CLDN10, IL32, RHOG, PRSS23, SCD, TXNRD1, SEMA4B, BCL11A, HIVEP3, GNG12, ITGAL, SLC39A1, ITGA2B, CDK6
Column: Table_1.docx-11-SNHG7
Caption: SNPs as IVs using a p-value threshold of 5 × 10−8 (IV assumption 1, **Supplementary Figure S1**)  Click here for additional data file

Genes (22): ECI1, TOLLIP, CHRM2, KDM2B, SCD, RNF145, SERINC5, ANKRD44, SLC20A1, XKR9, AHRR, IL4R, GALNT5, PCCA, ARSJ, COL22A1, STARD3, SPECC1, KLF13, SNED1, TP73, HIVEP3
Column: Table_1.docx-12-IMP3
Caption: SNPs as IVs using a p-value threshold of 5 × 10−8 (IV assumption 1, **Supplementary Figure S1**)  Click here for additional data file

Paper: PMC8507148
